Source: Rummagene, which extracts columns of genes from supplementary tables. Genes are given as human symbols even where the study used another organism, and not in the table's order.

Genes (903): CYB5A, KDM4D, ISOC1, PRMT5, FERMT3, SPAG9, TSN, NRBP1, ATG7, IRGQ, LDHB, ATP6V1C1, PSMB8, WDR1, IGBP1, PPIL1, YBX1, ASAP1, KPNB1, RPE, RRM1, TLN2, LGALS3, STAT3, PPP5C, PSMC6, LCP1, NHLRC2, PRDX6, YWHAG, MIF, FCHO2, NPL, PSMB9, SNX15, FN3K, PCMT1, BPGM, LRRC20, CCT5, HUWE1, HNRNPAB, ASL, CZIB, PFKL, USP5, OGT, LAP3, MTPN, FLNA, CAST, CAP1, NPLOC4, EEF2, ZNF19, PSMA5, NIF3L1, MMS19, ASPSCR1, SMC2, PPP6R2, TSC22D4, BAG1, STIP1, HSPBP1, PPCS, SMC4, C9orf40, RAB10, STAM, ABCF1, STK38L, FAM114A2, GTPBP1, ESD, PSMD10, OVCA2, PITPNA, RAD23A, CA3, ANXA6, YWHAH, PTGES3, ABHD14B, PSMD3, UBA7, SGTA, PSMC3, TBCB, PSAT1, OTUD6B, NT5C, GMFB, DNPH1, CORO7, ISYNA1, NR2C2AP, TBC1D17, CRKL, USP7, DCUN1D1, AP2A2, TPM1, F13A1, WNK1, NAP1L1, IMPACT, PSMD13, HBD, CARS1, PSMB7, LANCL3, QNG1, CDC37, CIAO1, PAFAH1B1, PPP6C, BLVRB, EPB42, VTA1, LANCL1, TNPO1, ZC3HAV1, LYPLAL1, VPS36, ANXA1, ARHGDIA, CPNE1, RNASE3, ATG3, FLAD1, S100A6, ACAT2, UGP2, GYG1, UBXN1, YKT6, ARPC1A, PNPO, CTPS2, DARS1, GSTM2, PRUNE1, GSN, ATG4A, COPS6, RARS1, ADSL, ATP6V1G1, MRI1, CAB39, GMPS, ROCK1, USP11, EHD1, USP24, UBE4A, AP1B1, ACAP2, BABAM2, ANXA5, GSTT1, SCRN3, XPO4, DCAF11, CCT6A, HMBS, OPTN, IST1, CPOX, ADAMTS6, CLIC2, CDK6, ADA, ATP6V1H, QDPR, TANGO2, TMOD1, PSMB3, PKM, AKR1A1, USP9Y, ACTN4, ALDH16A1, TNPO3, CORO1C, MAP2K1, PAFAH1B3, AK1, TXNDC17, CROCC, DENR, GRHPR, ACP1, CPPED1, GSTM3, BABAM1, CLIC4, EPRS1, PARP10, BAG6, TTLL12, PAXX, RAB3IL1, DNAJB1, ACYP1, ENOPH1, BIN2, RNPEP, USP15, HSPB1, COPS7A, GSR, UROS, UBE2M, RO60, PRDX5, S100A8, PSMG4, MYH9, PGM2, COPB2, TATDN1, STK24, CLIC1, NAE1, PDE12, TTC38, OXSR1, ANXA7, RNH1, DIS3L2, PPP2R1B, CAPZA2, PSMC5, CUL5, RAB8B, WIPI2, PSMB5, DCXR, PPIA, AP2A1, PDCD6IP, UBQLN1, EIF3J, HBQ1, RNASE2, RAB1B, NEDD4L, CLTC, EIF4E, RFESD, PGM2L1, ARHGAP1, PLEKHF2, THOP1, KPNA1, CUTA, EHBP1L1, TP53I3, NCAPH, ATP6V1B2, PA2G4, AKR1C3, ATXN3, GLRX3, PFN1, DCTN2, PPP4R1, NCAPD2, MCTS1, SH3BGRL3, PDCD5, CBX3, REXO2, ENO1, MAP2K3, ACTR1A, PSMD1, FN3KRP, GAPVD1, XPOT, CTPS1, TPP2, ARIH1, PPP6R1, FDPS, RUVBL2, DHRS11, RSU1, GDI1, GDI2, TTN, RPS6KA3, ARPC3, PSMD6, HDHD2, MRE11, S100A9, PIP4K2A, ADD2, FKBP1A, AMPD3, CDC42, IPO4, AHSA1, MDH1, GPT, EIF6, MTURN, ACTB, FAH, LANCL2, CAND1, CBR1, UBE2I, HDDC2, METAP2, ABCE1, DUSP23, DNAJC13, IPO9, KLHL18, PAICS, EIF3L, FKBP3, LYPLA2, GMFG, HSPD1, CAD, WDR81, MTHFD1, IDH1, SERPINB9, ALDOC, PGK1, RBM8A, PPM1B, IREB2, CCT2, CARMIL3, DNAJC9, AHCY, TBCD, DNM2, MAPRE1, YARS1, GSS, ALDOA, AP1G1, PLAA, HK3, IPO11, MAP2K2, TRIM21, PCBD2, TAGLN2, THG1L, YOD1, XPO7, PSMB6, UCHL3, HBZ, AARS1, EIF2B5, CA2, AIDA, ALAD, HEMGN, PSMA6, HBA1, CCS, DERA, TBC1D15, PTPN7, CIAO2A, DSTN, CUL2, KYAT1, ADD1, ACOT7, RTCA, RPS6KA1, PURA, GSTM1, GMPR2, FABP5, NUDT5, EIF2B2, PPIH, PMM2, HBG1, GBE1, XPNPEP1, PSMC2, NPEPPS, NAPRT, CFL1, PSMG1, EIF4A1, HSPA4L, TUT7, TKFC, PSMD9, DRG2, BLMH, GNPDA1, HEBP1, EIF4G1, USP47, SPTA1, RWDD1, DCPH1, SH3BGRL, NRDC, TBC1D24, ANK1, HEBP2, NUTF2, IL18, LXN, RNF123, S100A3, RNF14, HGS, COASY, ZZEF1, ARPC2, LCMT1, SKIC8, ARRB1, PKLR, IQGAP1, SRXN1, VPS25, GBP1, TUBB1, VAV2, LYPLA1, CPNE3, PPCDC, DNAJA4, EIF2S1, MAT2B, ANP32B, CARHSP1, PPP6R3, RAB1A, TKT, RIC8A, DPYSL2, MAT2A, DNAJA2, PSMD4, ARG1, PAFAH1B2, ACO1, RAP1B, EPS15, UBE3A, CA8, RPLP1, CARM1, MYH14, YBX3, PLIN3, PRDX1, AAMDC, CCT3, BANF1, ARPC4, THTPA, MYL4, EIF3F, SORD, PLS1, MPST, PYGL, GNPDA2, CAPG, SRI, RAB14, NUBP1, GAPDH, PAIP1, PSMF1, BRCC3, UBE2V2, SWAP70, SEC14L2, NUDCD1, MINDY3, TNPO2, TSLIG1, IDE, PFKM, STRAP, UBA6, NUDT1, DDX1, GMPR, KARS1, HINT1, GALT, EEF1D, HSPA2, ANKRD13A, IPO13, UBA1, TBCA, UMPS, EIF4B, PPP1R7, PSMD7, TARS1, PTPA, PITPNB, PRDX2, MVD, USP9X, RABGAP1L, UBR4, GPI, ZFAND1, RDX, CNRIP1, YWHAB, SUGT1, PDCD6, DDI2, BLVRA, PGD, SND1, WDR26, TPT1, PIN1, EIF5, RAB6A, GMDS, AGL, EIF4A2, HPRT1, ELOB, NECAP2, GYS1, PTRHD1, JMJD1C, GPX4, LDHA, HSP90AB1, CRK, ANXA11, ATIC, GSTP1, RPS17, ACTR1B, CUL4A, RGS10, PNP, PSMA1, UBA5, CUL1, CMBL, CSTB, HSP90AA1, PRPS2, AGO2, TBCEL, TSC22D2, PSMB10, CYB5R3, ACTR3, IPO5, SHPK, OSBP2, HSPH1, NUDT2, HSPA1A, NARS1, SCIN, PSMD11, PSME2, CAPN2, IAH1, RABGGTB, VPS26B, CIAPIN1, CRLF3, NEK9, G6PD, UBE2O, MPP1, SOD1, HAGH, GSTZ1, RAB7A, UROD, PTPN11, COPS8, APIP, USP14, NMI, PPM1A, RUVBL1, COPB1, UBE2L3, SCRN1, ACTR10, NANP, CDK2, PDLIM1, LARS1, DDB1, ALDH1A1, DIAPH1, MAN2C1, GLMN, DNAJB2, GPX1, RAB5B, CNDP2, EIF2B1, NEDD4, NIBAN2, PEPD, WBP2, RAB6B, MDP1, LZIC, NME2, APRT, IFI35, TXNRD1, PSMG2, SMS, VARS1, NAA50, PRPSAP2, MVP, NGLY1, PEF1, CIMIP5, DGKA, ANXA3, PSME1, ARIH2, SLK, KIF14, PTGR1, RIDA, GCLC, SSB, COPS5, PSMA3, ITPA, ISG15, WIPI1, SCFD1, PSMA2, TBC1D13, PRPSAP1, FTH1, CORO1A, DDX17, PAK2, PSMD14, FNTA, ARHGDIB, FAF1, NME1, PLPBP, PDXK, TRIM58, NIT1, RANGAP1, SKIC3, GLO1, ANKRD28, DPP3, GMPPB, USO1, PSMD5, DCTN3, IMPA1, EIF4A3, YWHAQ, NSF, COPS7B, UFC1, CAPN1, FASN, SELENBP1, SCRN2, GGCT, PUDP, VBP1, PDXP, CAT, CAVIN2, TCP1, RAP1GAP, TERF2IP, KCMF1, ATG4B, NCF2, GPS1, DBNL, GABARAPL2, ADK, KPNA3, FADD, ACTN1, CAPZB, EIF3M, SMYD5, ATP6V1A, EPS15L1, YWHAZ, ITSN1, PSMC1, TXNL1, TALDO1, DCTN4, PGM3, CMPK1, TRIM25, NIT2, PEBP1, OSTF1, FSCN1, TGM2, GMPPA, GCLM, DMTN, SH3GLB2, DHX9, FH, AHSP, FGB, TPI1, PRPS1, BKGD, ALDH9A1, PPP2R1A, PGM1, ALB, CCT4, GFUS, CA1, NAA25, HBS1L, RAB3GAP2, XPO1, GSTO1, HK1, PSMB1, VCP, NCAPG, PSMC4, SNX2, EPB41, GART, ROCK2, MTAP, TUBA4A, RAB5A, TIPRL, HECTD3, EPN1, PPP2R5B, FKBP4, SNCA, CSNK2B, LASP1, PCBP1, IPO7, HBM, PPME1, ENO2, PSMA4, HBB, PCTP, RBX1, PGAM1, S100A4, ZNF546, PREP, PSMB4, BID, NAGK, PIN4, ARL3, MPO, COTL1, APEH, WDR91, TLN1, NUDCD2, NAPA, TSG101, ATE1, RANBP1, ANXA4, CCT8, CRYZ, HDDC3, BOLA2, PSMB2, DNM1L, PPP2R5D, NQO2, RAD23B, HDGF, LPIN2, RABGGTA, ADH5, PYGB, PLEK, AASDHPPT, CHORDC1, RAB5C, GLRX, HNRNPD, BPNT1, P4HB, PTBP1, WARS1, MYH10, BAG5, DNPEP, SKP1, ACTR2, PSMG3, VCL, COMT, SEC14L4, ZYX, EEF1G, PARK7, FGA, RRBP1, NANS, RILP, UBAC1, WDR77, PGP, EIF2S2, GALE, USP4, MSN, ETF1, RAN, STAMBP, OGFR, NCBP1, SLC2A1, MAP1S, PSMA7, TXN, COPS4, CSNK2A2, RAB21, RPIA, EML2, PFKP, SYNCRIP, FCSK, COPS3, PFAS, RABEP1, PGLS, ABRAXAS2, LHPP, PITHD1, GATD1, PDCD10, CMPK2, KPNA4, PPA1, PANK2, ACLY, STAT5B, VAC14, CAPZA1, PSMD12, RAB8A, NT5C3A, LTA4H, TCEA1, GET3, OLA1, ADPRS, AKR1B1, IQGAP2, SLC4A1, CD2AP, NAXE, ENOSF1, PPM1F, COPS2, ANKRD18A, UFM1, SERPINB1
Column: pone.0140036.s004.xlsx-Sheet1-Unnamed_2
Caption: quantification measurements of our largest DBA patient dataset can be found in S1 and **S2**  Complete list of identified proteins with label-free quantitation (LFQ) in Hb-depleted cytosol of DBA patients and healthy controls.(XLSX)  Click here for additional data file

Genes (1060): DNAJC13, ARPC3, CRKL, FNTA, TTN, ENOPH1, ABCE1, CSNK2B, ANP32E, ATG3, WNK1, PABPC1, HDDC3, PSMG1, TCEA1, FKBP3, IPO13, HTT, GALT, PSMB6, MPP1, EIF4A3, SCIN, WDR91, TSC22D4, IL18, NGLY1, RNH1, ACP1, SDSL, HSP90AB1, PSMD8, CAPNS1, ATP6V1F, PSAT1, OGFR, HPRT1, CTPS2, YTHDC1, HDDC2, HBS1L, SUGT1, PSMA2, TNPO1, PHOSPHO1, SLK, STAT3, ALB, SGTA, PRPSAP1, CSNK2A2, CORO1C, BKGD, APEH, RABGGTB, MRI1, NAP1L1, GSTO1, MAP2K3, TUBB1, RIC8A, EIF5A, CPOX, PRMT5, SCRN1, COPS7A, BANF1, ACTR10, NUDT5, CAPN2, CA8, GSTZ1, HBQ1, MYH9, ACTR1B, PRKACA, GLUL, PNP, CAT, PLPBP, HSPA5, PIK3R1, USP9Y, KATNAL2, TNPO2, PAIP1, RFESD, KPNA3, PGM3, THTPA, SPTA1, RAB21, RAD23B, KARS1, ACOT7, DCAF6, RNASE2, LDHA, YWHAG, DCTN2, MAT2B, RAB3IL1, EPB42, UBE2N, WIPI1, BAG6, KCMF1, PSMD4, HBZ, UBE2V1, PYGB, RSU1, WDR26, CPPED1, ZFAND1, CUL2, LHPP, PSMB1, SELENOO, PPA1, RAB14, CFL1, ASPSCR1, EZR, RAD23A, SCFD1, MYH10, ACTR3, EHD1, EML2, COPS5, VCP, SND1, CDK2, UBE2L3, DNPEP, P4HB, PSMC5, F13A1, TIPRL, PSMB3, NEDD4L, SOD1, MAP1S, CAB39, GOT1, OTUB1, EIF3C, ALDH16A1, PEBP1, MAPRE1, PSMB5, MTPN, HSPA8, TERF2IP, HUWE1, EIF3F, RPS6KA3, DCTN1, PUDP, TNPO3, EIF4G1, MINDY3, PCMT1, TBCA, ISYNA1, BAX, TUBB3, ATP6V1H, APIP, SCRN2, PSMD5, PLEK, GNPDA2, SMS, AMPD3, IST1, VBP1, ESD, AGL, ATXN3, WDR81, ASL, GTPBP1, PWP1, GPHN, DPYSL2, SNX15, XPO7, PRDX1, CPNE1, ANP32B, STAT5A, PAXX, DNAJA4, ANK1, PLIN3, EHBP1L1, PKM, NEDD8, CALM1, RWDD1, ABHD14B, HAGH, TUBB, MAPK1, RAB8A, SNCA, SFN, LYPLAL1, EIF4E, PPP2R5D, VPS36, FKBP1A, DBNL, CLC, AARS1, CAP1, DDI2, EPS15L1, PPP2R5B, HCLS1, ROCK2, PDXP, PTPN7, TARDBP, YWHAZ, GSN, BPNT1, PDLIM1, NANS, CDC42, F8, NUP93, GNL1, DCTN3, NME1, TUT7, NPLOC4, PDCD6IP, GLRX3, PGD, PPP6C, CIMIP5, SEC14L2, GBE1, OGT, IDE, RANBP1, BABAM2, PSMD10, HMBS, CLIC4, PPP6R2, AHSP, RAB3GAP2, CORO1A, DTYMK, PSMD1, HECTD3, KRT10, RAP1B, SKIC3, ENO1, PGM2L1, HBM, ST13, PAK2, HEMGN, RPIA, AP2A2, PSMG2, VPS25, PIP4K2B, GSPT1, MAP2K2, KLHL18, FTL, PTBP1, GMDS, DMTN, TKFC, RAB10, FCHO2, CUL4A, CIAO2A, PDXK, PSMC2, DNAJC9, HNRNPAB, USP24, FSCN1, TBCB, UFC1, EIF4B, USP14, CCT4, USP4, PAFAH1B1, NF1, CRYZ, NPEPPS, RABEP1, CBX3, KPNA4, RPE, CA1, ENOSF1, ALAD, XPOT, ZZEF1, TXN, HNRNPD, EPRS1, PDCD6, UBE2K, CRLF3, IPO9, YWHAB, MTHFD1, ELOB, UFM1, GGA1, PITPNB, RAB11B, ABCA10, CAND2, GSTT2, FGA, S100A4, TBCEL, TSG101, GPX1, ASAP1, DNM1L, STAMBP, IPO7, COPS3, HK3, HARS1, CAPG, GUK1, ATG4B, ANXA7, DERA, SERPINB9, TFG, PREP, CLTC, EIF2S3, TBC1D24, TSC22D2, FGB, PDCD5, PTPN11, ARF1, TBC1D13, NSF, DHX9, NANP, HEBP1, VCL, SMC2, ANKFY1, MAT2A, YBX1, MMS19, AAMDC, SNX9, PIN1, PLS1, EEF1D, PRSS3, DSTN, PGAM1, GMPS, IFFO1, UROD, TP53I3, GYG1, FABP5, AP1B1, ADA, KPNA1, EIF4A2, XPNPEP1, TLN1, YWHAE, PFN1, RDX, PSMA7, G6PD, PHPT1, NEK9, PCBP1, PRDX5, PPP5C, DDT, COPS2, UBE2O, HNRNPA2B1, XPO1, MAN2C1, TANGO2, PKLR, CERT1, ACTN4, ANKRD28, INPP4B, KYAT1, RNASE3, NAT1, BID, DNAJA2, PAICS, ARPC4, ACTR2, WDR44, USP47, FASN, PGM1, NR2C2AP, LANCL2, GPX4, S100A3, LYPLA1, PSMD7, GET3, HSPH1, PFDN5, XPO4, BIN2, ZNF19, EIF3B, CBR1, GATD1, PAFAH1B3, SORD, NIBAN2, BRCC3, CTPS1, OXSR1, RPLP1, COMT, JMJD1C, PSMD11, NUDCD1, NAGK, MSN, PEPD, PPIH, KPNB1, DUSP23, CLK1, RPLP0, HSPA4, TSNAX, KRT14, GLO1, PIR, FCSK, UBE2M, AHCY, EEF1G, CD2AP, NUBP1, CLIC2, NIT1, FTH1, ADPRS, PGK2, KPNA6, USP7, SHPK, MTURN, DIS3L2, GDI1, CNRIP1, ALDH9A1, ANAPC1, CORO7, PANK2, HGS, AKR1B1, FERMT3, KIF14, NCBP1, NAPA, SPAG9, RAD50, NRDC, TLN2, PPCS, UBA5, PDE12, CHMP3, ARIH2, NCAPG, TXNRD1, LCP1, LARS1, IPO11, ADRM1, BORCS5, CUTA, PLAA, CRK, RAP1GAP, TPM3, KRT1, UROS, ACTN1, DGKA, YBX3, PEF1, SRMS, DCTN6, EFHD2, VAC14, COPG1, UBQLN1, SLC2A1, PTGES3, VARS1, DRG2, PSMG4, GLMN, ZNF546, TBCD, OSBP2, YARS1, HSP90AA1, PPP2R2A, LDHB, IGBP1, NPL, WBP2, DNM2, PFKP, GALE, ARHGDIA, ETF1, NSFL1C, CAPZA2, ISOC1, ADD1, FAM114A2, PFKM, EIF5, PTRHD1, FKBP4, PURA, FH, ANXA11, MAP2K1, PIP4K2A, PPM1F, RAB5B, LANCL1, TXNDC17, PSMB8, RAB1A, PSMC1, UBE3A, EIF2B2, WDR77, ABRAXAS2, COPS7B, UBE4A, DENR, KRT9, ADD2, RABGAP1L, TATDN1, CMPK2, ZC3HAV1, PCTP, GSTP1, DNAJB1, LAP3, PDCD10, PITPNA, PSME2, RNPEP, PRUNE1, HBD, CSNK1A1, PSMC3, UBFD1, HEBP2, CAPZA1, PPP1R7, NUDT1, ADH5, CYB5R3, BTF3L4, CSE1L, GMPPB, NECAP2, TSLIG1, PSMB7, FAH, ALDOA, STAM, CCT8, SRXN1, MPST, HDHD2, SMYD5, IQGAP1, STOM, USP9X, HBG1, CROCC, YWHAQ, HNRNPF, STRAP, NUDCD2, METAP2, MCTS1, SCP2, FCHO1, GLRX, STAT5B, NIF3L1, PSMA1, ARG1, DIAPH1, SRI, EIF3M, PARP10, CA2, EPB41, TPP2, CAVIN2, DDX1, SH3BGRL3, AHSA1, CARMIL3, RRM1, SKIC8, ACTR1A, PYGL, BOLA2, ANKRD18A, COPS6, PSMD13, PSMF1, GCHFR, RUVBL2, UBA3, RAB5C, ANXA6, ANKS1B, LXN, PSMD14, PARK7, RNF123, TSN, COASY, ISG15, TUBB8, ACAP2, PGK1, S100A8, BABAM1, AKR1C3, GSR, L1CAM, BAG1, SNX2, GLOD4, GSTM3, TARS1, ABCF1, ALDOC, GFUS, PGM2, NME2, GYS1, PRRC1, ROCK1, CA3, IQGAP2, RBX1, DPP3, OPTN, RNF14, NCAPD2, RILP, IMPACT, DCTN4, AP2A1, ANKRD13A, PSMD3, ARHGDIB, YKT6, ANXA3, GCLM, DCAF8, ATG4A, PSMD6, PSMA3, PSMB10, ITSN1, RUVBL1, EIF2B1, ARIH1, NUTF2, DNPH1, CUL1, TRIM21, COTL1, RAB5A, PA2G4, BAG5, PSMD9, HBA1, CYP2B6, CARHSP1, LSM2, AKR1A1, GMFB, ARL3, NQO2, FLNA, EIF6, RPS6KA1, PRPSAP2, STMN1, STMN2, PPP1CA, PPP2R1A, DHRS11, PSMB9, GGCT, USP19, SSB, CUL3, STK24, DCPH1, REXO2, MIF, PNPO, CDC37, ADSL, LCMT1, GSTM2, HSPBP1, VPS26B, H3C15, MVD, YOD1, PPCDC, UBAC1, CUL5, ATP6V1B2, CHMP4A, SCRN3, CLIC1, CDK6, HINT1, TBC1D17, RAN, YWHAH, MVP, PPIL1, VAV2, CLTA, ACTG1, COPS4, PLEKHF2, EPS15, LZIC, LASP1, LPIN2, NUDT2, CZIB, CAPZB, TRIM25, ATP6V1C1, H3C1, BLVRB, UMPS, HSPA4L, CASP3, OVCA2, ATG7, GMFG, PTPA, BLVRA, PCBD2, PPME1, PPP2CA, S100P, ARHGAP1, DCXR, SELENBP1, EPN1, PFKL, WIPI2, THG1L, CIAO1, VTA1, UGP2, FLAD1, EIF3J, EIF2S2, PTGR1, NIT2, QDPR, BROX, RAB7A, DCAF11, PRPS1, GNPDA1, CARM1, GBP1, DNAJC17, CCT7, WARS1, CARS1, RTCA, STK38L, OTUD6B, GPT, PSMB2, LYPLA2, SWAP70, SPOCD1, CDC42BPB, EEF1B2, HDGF, PPP6R1, PSMA6, PSME1, GRHPR, USP5, GCLC, SERPINB1, CPNE3, IPO5, PCYT2, QNG1, PMM2, NAE1, RGS10, TBC1D15, EIF4A1, RABGGTA, CYB5A, NAPRT, ATE1, TGM2, ARRB1, NAMPT, GABARAPL2, RAC1, CAND1, RAB8B, CAPN1, PAFAH1B2, RANGAP1, IREB2, NCAPH, FN3KRP, ATP6V1A, DYNLL2, TKT, NAA25, NAA50, THBS1, IFI35, PRDX2, ACTBL2, FARSB, EIF2S1, OLA1, NHLRC2, NT5C, ANXA5, CCS, RHOA, PITHD1, ARPC1A, TMOD1, ADK, DNAJB2, PRDX6, GDI2, ACAT2, ACLY, MRE11, BLMH, ENO2, UBA7, GMPR, RAB6B, AASDHPPT, NAXE, RRBP1, SMC4, HSPA1L, HSPB1, CCT2, IRGQ, SH3GLB2, AK1, HSPA2, NCF2, TUBA4A, PRPS2, ZYX, ACTB, PSMA5, GPI, GAPVD1, TPT1, PSMG3, GSTT1, ARPC5, NRBP1, PPP4R1, RPS17, DCUN1D1, UBE2V2, HNRNPH1, WDR1, PPP2R1B, TPI1, NMI, HK1, CIAPIN1, DDB1, CMBL, NEDD4, TAGLN2, USP15, ANXA4, GMPPA, CSTB, EIF3L, EEF2, PSMC6, CAD, PSMB4, KRT2, LANCL3, PPM1A, TAGLN3, ALDH1A1, GAPDH, HBB, TRIM58, THOP1, CAST, AKR7A2, ATIC, IPO4, ACYP1, GALNT3, S100A9, FN3K, SEC14L4, RAB6A, AGO2, TPM1, LTA4H, FAF1, MPO, IMPA1, TOM1, NARS1, HIKESHI, RARS1, PTPN6, HSPD1, CCT6A, SH3BGRL, UBR4, MTAP, IDH1, TTC38, PSMD2, USO1, OSTF1, ANXA1, GPS1, MDP1, GMPR2, TXNL1, GSTM1, TTLL12, MYH14, RIDA, EIF2B5, C9orf40, SPTB, MDH1, NT5C3A, AIDA, ITPA, HSPA1A, STIP1, USP11, ACO1, MYL4, LRRC20, FBXO7, PPM1B, FDPS, CHORDC1, CMPK1, CFL2, UBE2I, UBA6, SLC4A1, CYTH1, PSMD12, BPGM, TCP1, FADD, COPS8, PFAS, RAB1B, CNDP2, PSMA4, LGALS3, APRT, COPB1, SYNCRIP, COPB2, ARPC2, KDM4D, DPCD, RO60, PGP, CSNK2A1, PGLS, UCHL3, GSS, ATP6V1G1, IAH1, UBA1, PPIE, DDX17, SKP1, ABRACL, VPS35, TALDO1, CCT5, RBM8A, PSMC4, PPIA, GART, S100A6, DARS1, CCT3, UBXN1, PPP6R3
Column: pone.0140036.s003.xlsx-Sheet1-Unnamed_3
Caption: as label-free quantification measurements of our largest DBA patient dataset can be found in **S1**  Complete list of identified peptides in Hb-depleted cytosol of DBA patients and healthy controls.(XLSX)  Click here for additional data file

Paper: PMC4608755
